Source: Rummagene, which extracts columns of genes from supplementary tables. Genes are given as human symbols even where the study used another organism, and not in the table's order.

Genes (8): RPL19, CCDC85A, NUDT19, KPNA7, NUP43, PACSIN3, DEAF1, SLC25A30
Column: fphys-11-00101.nxml--Gene
Caption: top nine genes in the PM were further analyzed for their individual biological roles (**Table 2**)  Top nine regulators of differential expressed genes in the PM of birds with normal PM compared to severe/moderate WB by 5-fold cross-validation with 100% correct classification and percent split with 85.71% correct classification using MLPNUP43KPNA7DEAF1NUDT19CCDC85ASLC25A30ENSGALG00000015075PACSIN3RPL19

Paper: PMC7052112
